Source: Rummagene, which extracts columns of genes from supplementary tables. Genes are given as human symbols even where the study used another organism, and not in the table's order.

Genes (22): HMOX2, TXN, DSTN, VDAC2, TK1, OCIAD2, AHNAK, SPTLC2, PCBP1, RAE1, REEP5, S100A16, MYL6, RCC2, UBE2O, ANXA2, KRT4, HSPD1, RPE, HNRNPH1, PLOD3, RTN4
Column: mmc2.xlsx-cysteine_profiling-Protein
Caption: shown in Figure 2A, more than 20 AMG510 modified peptides were identified (Supplemental information, **Table S1**)  Table S1. List of AMG510 modified peptides information corresponding to 24 modified cysteine sites characterized in Figure 2A, related to Figure 2A

Genes (55): LDHB, ALDOA, NONO, HNRNPD, VDAC1, PGK1, EEF2, PGAM1, MYH8, RPL34, RPL24, SGTA, MT1X, CFL1, SRSF3, ACTB, PKM, ERMP1, MAP4, RPS27L, MDH2, RAN, PFN1, HNRNPU, PRDX1, NEK9, YWHAQ, CLTC, LGALS1, TUBB2A, GAPDH, TUBA1A, VIM, CKAP4, RPS5, PARK7, PEX1, MYH9, HNRNPA2B1, MYL6, HMOX2, EEF1G, CYB5B, PPIA, RPS3, TCP1, PYGB, WNK1, DSTN, VDAC2, CAP1, ABCB8, TPM3, PCBP2, ECHS1
Column: mmc6.xlsx-tumor-Protein
Caption: in the CDX tumor tissue following the peptide IP (Figure 5A and Supplemental information, **Table S5**)  Table S5. List of 62 off-target peptides information of the tumor tissue in MIAPaCa-2 CDX, related to Figure 5A

Genes (231): FLNA, MAPRE3, KRT4, NUDCD1, LMNA, SPATS2L, TUBB3, GRB2, RPS2, CHERP, LCN2, CSTF2, PTPN23, SHMT2, TIGAR, PRMT3, HADHA, NSUN5, TBC1D2, AHNAK, SEPTIN9, VDAC3, MDH2, USP19, PPA1, PGK1, ACTB, UBR5, CNN2, STIP1, RPLP0, NEK9, TOMM40, AKAP1, ENO3, AKR1A1, MGME1, PPIB, SART3, RAN, TRMT10C, SPCS2, TXN, TIPRL, CBL, RPL4, EIF2S3, EEF1G, HMGCS1, TES, RPS6, HNRNPF, NIFK, RPL3, PRDX6, RETSAT, KPNA4, VAPA, PSMD9, CLTC, DSTN, ZCCHC8, RPL14, RCC2, ZGPAT, SGTA, RAE1, VCP, NUP155, RPS3, GAPDH, MIDEAS, KCTD5, GPATCH4, MYH9, NAA15, NT5DC1, ACLY, ALDOA, CAP1, RHOC, SART1, KEAP1, ATXN10, HSPD1, PCBP2, ILKAP, CCNA2, LDHB, CAST, S100A16, MYO19, PML, RBM5, BCAT2, ADAR, RBM47, NES, DENR, MAP4, RPL23, ZNF326, EIF4EBP1, REEP5, FUBP3, DHRS2, ANXA2, NUMA1, MPZL1, LARP4B, TXNRD1, HNRNPL, NFU1, GFPT1, NR3C1, LGALS1, RPS11, RARS1, HSDL1, UBA6, NUP93, RRS1, RRP1B, VIM, ATXN7L3B, CSTB, MYOF, ATP5MF, PXN, ALG3, FASN, SKIC2, PAPSS1, EIF4G1, SOAT1, NASP, HCCS, DUT, JPT2, PRKDC, PCBP1, EEF2, UBE2O, HDLBP, PLEC, LAD1, NUBP1, LCP1, ACOT7, MYL6, GFPT2, EPS8L2, SLC61A1, RAC1, RTN4, HMOX2, PYGB, RPS15A, EIF2AK4, RBM12B, VDAC2, CPSF6, TRIM47, MAP7D1, PLS3, VDAC1, WNK1, WDR45B, RPS12, PTGES3, EDC4, FLNB, TNS3, PRMT1, NONO, DSP, ESRP1, TMPO, RPL12, FASTKD5, PEX1, NFKB2, PSME3, CTTN, HNRNPD, HNRNPH1, MGST1, GTF2I, XPO5, HNRNPUL2, CYP1B1, PARN, TPM3, CHMP5, PEX19, CNOT12, C8orf33, HAT1, NUP153, DDX24, OTUD4, ARFGAP3, MYH14, ERO1A, YWHAQ, SPRR2D, ZNF638, SERBP1, DDX5, CKAP4, PGAM1, HOOK1, FABP5, PKM, KLC1, KIFC1, TPI1, TK1, PIK3CA, SF1, BOLA1, TANGO6, SAFB, HLA-A, POLR1G, POLR1E, PES1, MED8, SAC3D1, KRT6B, HDGF
Column: mmc4.xlsx-pep-IP-Protein
Caption: 274 AMG510-modified peptides on 233 proteins with >70% overlap in three replicates. (Supplemental information, **Table S3**)  Table S3. List of 274 off-target peptides information from triplicate peptide-IP analysis characterized in Figure 3B, related to Figure 3B

Genes (166): INF2, EEF2, TPI1, ACLY, MYO19, HAT1, HADHA, HNRNPA2B1, NOP58, RPL10, CHMP5, SPTLC2, IWS1, ALDOA, FUBP3, PIK3CA, AHNAK, IDH1, ANXA2, PLOD3, RTN4, UBA6, UBE2O, LMNA, S100A16, RETSAT, CKAP4, SPATS2L, SERBP1, SEPTIN9, SGTA, NEK9, RAE1, ATP2A2, DPM3, NUP188, NONO, TPM3, STIP1, PYGB, PCBP2, CNOT12, CPNE3, PEX1, HLA-A, FASN, PYCR2, TES, TBCE, SPAG5, TRAP1, VIM, VDAC3, NCDN, XPO5, MYL6, CAST, GAPDH, CFL1, PRRC2C, BTF3, KPNA4, FABP5, RICTOR, DDX24, PRAF2, PGM3, CYP1B1, NES, NUDCD1, CLTC, HSDL1, ELAVL1, MAP7D1, ROCK2, ERO1A, PGK1, FLNA, HDGF, PKP3, HCCS, GLOD4, CSTB, NASP, HMGCS1, VDAC1, PGRMC1, HMOX2, MYOF, RBM12B, OCIAD2, RIN1, FLNB, CPSF6, CORO1C, DSTN, SAC3D1, PHAX, ESRP1, PSME3, PRDX6, HNRNPH1, SFN, PDS5A, KRAS, LEMD3, PXN, NUP153, CNN2, ANK3, CAMK2D, CYB5B, SART3, RNF213, DFFA, ATXN10, CSE1L, LDHB, YWHAQ, RPL14, EDC4, PSME1, PCBP1, PSME2, NFKB2, RTN3, COX17, PKM, PRKDC, HDAC1, DUT, SPCS2, PPM1G, DSP, JUP, CBX3, UBR5, AMPD2, STAU1, TNS3, TIPRL, NUP98, GRB2, MYH9, HUWE1, NUP155, NUP93, KEAP1, HNRNPUL2, ADAR, DHRS2, PURB, GNPAT, CSTF2, MPZL1, ATP5MF, CTTN, DOCK9, PGLS, PLEC, MAP4, ERMP1, REEP5, HOOK1, GTF2I, TMPO
Column: mmc5.xlsx-time_course-Protein
Caption: resulting 185 off-targets to carry out the Fuzzy C-Means (FCM) clustering analysis (Supplemental information, **Table S4**)  Table S4. List of 185 off-target peptides information from temporal AMG510 off-target profiling at various times, related to Figure 4

Genes (28): UBE2O, ALDH1A3, DSTN, KRT4, HMOX2, RPE, RCC2, AHR, CRYZ, TXN, VDAC2, TK1, VAT1, OCIAD2, PCBP1, PLOD3, FABP5, HNRNPH1, MYL6, HSPD1, S100A16, SPTLC2, AHNAK, ANXA2, RAE1, PRXL2A, REEP5, RTN4
Column: mmc3.xlsx-Comparison-Protein
Caption: our results with previously published results is shown in Figure 2D and Supplemental information, **Table S2**  Table S2. List of different cysteine profiling results using different compounds and methods characterized in Figure 2D, related to Figure 2D

Paper: PMC9942120
